Paper: PMC12780307
Source: Rummagene, which extracts columns of genes from supplementary tables. Genes are given as human symbols even where the study used another organism, and not in the table's order.

Column: JOCD-25-e70649.nxml-TABLE_2-Gene_name
Genes (10): RPA2, MYCBP, COMT, TIMM9, DYNLT1, SH3BGRL2, PFDN4, SERPINA4, LSM2, ACTG1

Column: JOCD-25-e70649.nxml-TABLE_3-Gene_name
Genes (10): SCUBE2, GNB1, AKAP13, KRT9, GNB2, YIPF2, ALOXE3, PKP1, KPRP, GNAS
